Paper: PMC10113437
Source: Rummagene, which extracts columns of genes from supplementary tables. Genes are given as human symbols even where the study used another organism, and not in the table's order.

Column: Table2.docx-0-Gene
Genes (6): MYH7, MYBPC3, SCN5A, TNNT2, TNNI3, TNNC1
